Paper: PMC10815783
Source: Rummagene, which extracts columns of genes from supplementary tables. Genes are given as human symbols even where the study used another organism, and not in the table's order.

Column: genes-15-00137.nxml-Table_3-Gene_DNA_Segment
Genes (5): KIT, MCL1, GNB1, DSCAM, TP53

Column: genes-15-00137.nxml-Table_4-Gene
Genes (11): FEN1, CENPP, CDC20, CCNB1, GSN, NUSAP1, PRC1, FOXM1, UBE2S, NUF2, CDCA8

Column: genes-15-00137.nxml-Table_5-Genes
Genes (12): NME1, SCRIB, SDC1, CD9, PERP, LIFR, CAVIN2, PSORS1C2, EGR1, BHLHE41, PMP22, CLEC3B
